Paper: PMC4177205
Source: Rummagene, which extracts columns of genes from supplementary tables. Genes are given as human symbols even where the study used another organism, and not in the table's order.

Column: 2041-1480-4-33-S2.xlsx-Gene_List-Gene_ID
Caption: In total, 76 vaccines, annotated by the SNOMED CT term Vaccine (CUI: C004**2**)  Additional file 2The vaccine-gene network consisting of 170 nodes (85 vaccines and 85 genes) and 94 vaccine-gene associations  Click here for file
Genes (43): S100B TFPI MNT TTR PTGER1 TADA3 SOX9 EXOSC1 RHOG HLA-DRB1 BAG3 CSF1R SEC14L2 CD40LG CDKN2A JAG1 ZP1 HDC ADGRG2 FRY SH3GL2 HLA-E NELFCD MKI67 ZP3 NR3C1 ASL ZP2 BRD4 SERPIND1 CD14 SERPINB3 C2 UBE3A RAD51 MIB1 CD79A ERVW-1 VEGFA RASSF1 RIT1 PDE6B GTPBP1
